Gene lists read by software from the paper's tables and supplementary files (Rummagene). Names were converted to human gene symbols, whatever the organism studied; row order is not kept.

Genes (573): ZAP70 CXCR4 NFKBIZ JAK2 HLA-B MAPKAPK2 MBL2 CEACAM8 CCL5 PPIA IL26 PTPN6 LTA CD19 CD276 PYCARD MALT1 GZMK ELP1 UBE2L3 SLAMF6 PDGFB ICAM3 IL22RA2 LIF LILRB2 KIR3DL2 ATG10 TNFAIP3 ADA BCL2 ZBTB16 GZMB IL12B LEF1 EGR2 RAG2 CD1A ITLN2 IL32 IL18RAP GP1BB KLRC4 CCND3 BCL6 AHR PAX5 ITGAL TOLLIP NOS2 ABCB1 TIRAP NFKBIA CD74 CSF2 MUC1 HLA-A GATA3 CTNNB1 CD44 LAIR1 SERPING1 CAMP IFNG TNFRSF17 MAPK1 DEFB1 TNFRSF13B HRAS IL13RA1 LILRB1 MAP4K1 CD79B CD1D IGF2R IFI16 MCL1 ABCF1 HLA-DRA IL15 CASP3 NOD1 CR2 IL7 CLEC5A TNFRSF4 C5 IFIH1 EBI3 CSF1 SKI NFATC3 RAF1 LTB4R BID CD53 SOCS3 TNFSF11 HLA-DRB3 LY96 TLR7 C1QBP TNFSF13B CCL22 MASP1 TLR9 CASP2 CTSG ATG7 NCR1 IL3 PPARG ITGA5 LILRA3 MRC1 SOCS1 ARG2 PLAUR LAG3 CD48 IRF3 CD209 CXCL8 STAT4 IRAK2 C2 CCRL2 HLA-DQA1 NFATC2 IFNGR1 SELL IRGM HLA-C CD160 TBP CYBB IL1R2 STING1 DUSP4 CD164 CD82 IFIT2 IL27 PECAM1 TLR2 IRAK1 CCL19 IL1RN TAL1 IKBKB IKBKE HLA-DQB1 IL4 KLRK1 ZEB1 CD99 TLR5 CD80 IL23R TGFBR2 STAT6 IL10RA PSMB10 GUSB TNFSF8 CFI LILRA5 ITGA6 CD14 FN1 BCL3 STAT5B LILRA1 STAT2 TNFRSF13C NLRP3 CD83 CHUK TBX21 EGR1 IL1B FCGR2B HLA-DOB IL18 C6 FAS KLRF2 CLEC6A CCL11 C4BPA ITGA2B ETS1 CCL3 TBK1 FCGRT C1QB IL6ST CXCL2 NFKB2 TNFSF4 BCL10 CDKN1A TP53 MIF SDHA CD46 C1QA ATG16L1 IL2 CEACAM1 ENTPD1 IL33R VCAM1 TNFAIP6 PIGR PDCD1LG2 RAG1 CD24 CD27 CLU NFIL3 GAPDH CCR5 CXCL9 ICOS CUL9 LCP2 IL2RA CD40 MAP4K2 PSMD7 CRADD IL9 ILF3 IL7R CD34 NCAM1 S100A9 IFNA2 TAGAP LILRB5 S100A8 EEF1G ARG1 IKBKG CD3D GPR183 S1PR1 HLA-DRB1 IRF5 CDH5 ATM TNFSF12 SMAD3 CCR10 IL1A TNFRSF1B TRAF4 PSMB7 CXCR6 PSMB5 CLEC7A MR1 KLRD1 PLA2G2E HLA-DMA PTPN22 CXCL13 CXCL12 KLRG2 C9 LILRB4 CD7 EDNRB LTB4R2 C8B IL17F PLAAT4 C1S BST2 BAX CXCL11 CFP KLRC1 FCAR CLEC4E PLA2G2A IL2RB CCL18 FOXP3 B2M TNFRSF9 GBP1 POU2F2 ITGB1 EOMES CXCR3 IRF4 SLC2A1 KIR3DL1 LAMP3 CISH CCL24 CD40LG C8G THY1 CSF1R IRAK3 CD8B MYD88 STAT5A ATG12 BATF CFB RPL19 C3 DEFB4A POLR1G CD9 MAPK14 STAT1 B3GAT1 FKBP5 G6PD CCL7 IL17B CD59 IL36R GZMA TLR8 HAVCR2 PTAFR IL18R1 LILRA4 CASP10 TIGIT LCK CD70 DPP4 XBP1 IL21R CTSS ICAM5 RUNX1 TAP2 PRDM1 IFNB1 MAF CX3CR1 CIITA JAK3 IDO1 CCR7 SLAMF7 CCL16 IL4R IL20 DEFB103B BTLA CASP1 CEBPB PRKCD FCER1A CD81 SPP1 TCF7 TAP1 GNLY MS4A1 SELE ITGAE HPRT1 RTRAF TICAM1 OAZ1 CD3E LGALS3 IFNL1 ICAM1 AIRE CD58 TRAF5 HLA-DMB IRF1 SMAD5 SELPLG TGFBR1 NFKB1 CD163 CXCL1 TNF CCL23 LTBR VTN C7 IL16 CD2 GBP5 IL2RG IL22 CCL26 IL1RAP CD6 TYK2 JAK1 PDCD1 PML GFI1 CD274 IRF7 KIR3DL3 TNFRSF10C PTGS2 TRAF3 NOTCH2 NOD2 ICAM2 ITGAX MSR1 CCL13 POLR1B BST1 CD96 CR1 HAMP TRAF1 SYK IL6R TFRC CXCL10 CCR2 IKZF3 IL12RB1 PDCD2 KLRG1 CEACAM6 IL12A KLRF1 SRC CSF3R STAT3 TGFBI CFD CCL15 IFNAR1 RELB CXCR2 AICDA IL13 CD55 MARCO ATG5 CSF2RB NT5E IFI35 CCR6 CD36 IL6 CD8A IL5 PRF1 LTF XCR1 GPI TRAF6 NCF4 CCL20 HLA-DPA1 PLAU SH2D1A CCR8 CTSC FADD NFATC1 ITGA4 IL23A TNFSF15 APP ARHGDIB XCL1 SIGIRR CD4 KLRC3 FYN KIT TRAF2 IL21 CFH MX1 C1R ABL1 IFNAR2 PPBP CLEC4A LITAF IKZF2 PSMB9 IL1R1 LILRB3 PSMC2 CASP8 ITGB2 CCL8 PTGER4 FCGR2A CD244 LILRA2 CX3CL1 CD79A TNFSF10 CCL4 IL17A SLAMF1 CD5 TLR3 TAPBP POLR2A PTK2 IKZF1 DEFB103A MASP2 BATF3 PDGFRB NOTCH1 BTK TUBB HFE TGFB1 IRAK4 PSMB8 CCL2 CXCR1 ITLN1 TLR1 TNFRSF14 IFITM1 PTPN2 CARD9 ALAS1 CCR1 CD86 IFNL2 MME TNFRSF8 CD28 ICAM4 RORC KLRB1 C8A TNFRSF11A HLA-DPB1 CMKLR1 KCNJ2 TCF4 IRF8 CD247 MBP ICOSLG ITGAM BLNK LILRA6 IL11RA MAPK11 FCER1G CD22 IL19 BCL2L11 MAP4K4 RELA BCAP31 TLR4 KLRC2 IL10
Column: DataSheet_1.xls-Sheet1_GEX_HD-Gene_expression_profiling_of_T_lymphocytes_treated_with_vitamin_D_and_IFN-b_normalized_data
Caption: on GM-CSF and IL-10 expression in different human T cell subpopulations (gating scheme in **Supplementary Figure 1A**)  Click here for additional data file

Genes (558): TNFRSF10C PDGFRB IFIT2 MAPK11 CCL15 CSF1R LTB4R IL18R1 IKBKB KLRC4 STAT3 FADD CD2 CMKLR1 S100A8 MAP4K4 DUSP4 CLEC6A IL18RAP PTPN2 CR2 SLAMF7 CXCL8 CLEC5A GP1BB LAIR1 ITGAL STAT5B MAPKAPK2 CD163 FCGR2B HRAS CASP1 NOTCH2 GZMB CD247 HLA-A LAG3 SMAD5 MIF KIT ITLN2 FN1 PML BAX ILF3 C2 CD81 LCP2 CYBB CX3CL1 C5 C7 CD28 IKBKG FOXP3 C9 THY1 LILRB3 MR1 CD48 CD34 IL4R DPP4 ITGAX CXCR4 CD55 HLA-DPB1 IRF3 CCL4 POU2F2 NFATC3 CUL9 ICAM1 KLRB1 KLRC2 C8B CFD C1QBP CR1 STAT4 ABL1 CD1A IRF1 TAP1 ITGA2B HLA-DRA IL26 PSMC2 RAG2 AICDA IL27 CD7 ITGA4 IL23R ZAP70 TCF7 PTGS2 RUNX1 RELA BCAP31 TLR4 IL17F IL33R NCAM1 CTSS HLA-DMB FCGRT MBL2 PTK2 IL10 ITGA6 CCL26 CD9 IFNA2 CD164 TGFBR2 C1QA PLAAT4 SPP1 NFKBIA CD1D MS4A1 C4BPA CXCR1 TNFSF10 CRADD S1PR1 LTB4R2 IGF2R CD59 NFKBIZ STAT5A LILRB4 ARG1 TNFAIP6 CXCR3 NOS2 IKZF2 BTK IFI16 IFNGR1 CXCL2 CCL24 TRAF1 VCAM1 PTAFR CXCL1 IL19 CD8B KIR3DL2 PAX5 CXCL10 LAMP3 NFATC2 TBK1 IL2RB IL13RA1 IL10RA IRAK3 PRDM1 CFB IL16 CD244 TNFSF13B FYN IFIH1 SELL TLR1 CTSC IL2 C8G LILRA2 CD8A PPBP IL17A IRF5 PLA2G2E CLEC7A KLRC1 TNFRSF1B APP CIITA ATG12 IL4 CDKN1A IFNAR1 PTPN6 NOTCH1 CLEC4E IKZF3 TGFB1 DEFB103B TAP2 TP53 PSMD7 BATF3 CFP IL23A CCL13 TNFRSF13B CD5 SMAD3 HLA-DQA1 KLRF2 PIGR GBP5 PLAUR IL2RA TYK2 IL6R ITGAM CD36 FCER1A ATG10 FCER1G XCL1 NOD1 TLR9 CCL19 TGFBI STING1 TNFAIP3 CD3E IL21R ATM LEF1 CCL11 IL15 ATG5 IL7R ZBTB16 KLRG1 IL12A IL20 TNFRSF17 TOLLIP IL3 GPR183 CLU EDNRB GPI PSMB8 ARHGDIB GZMK IFNG IFNB1 TRAF3 STAT1 IL9 JAK1 LIF TLR5 CXCL12 ICAM2 HLA-DQB1 SRC CD74 FKBP5 TNFRSF9 TBX21 MRC1 LILRA5 TLR2 ICAM5 TNFRSF11A NLRP3 ZEB1 CDH5 TFRC KLRC3 IL22RA2 RAG1 CD99 MBP GBP1 HLA-DMA ATG16L1 ICOSLG LITAF CD276 CD58 PSMB7 CXCL11 TCF4 TRAF2 CASP3 IL12RB1 TNFSF15 IRGM GZMA RAF1 CXCR6 IRAK1 CD4 UBE2L3 HLA-DOB CD22 CCL16 MAP4K2 NFKB2 IDO1 POLR1G IL1R1 CSF2 TAGAP LTBR LILRA1 CD86 PSMB5 IRF7 IFNAR2 LTF IL5 HLA-DRB3 TRAF6 IFNL1 XBP1 PDGFB ICAM3 CXCL13 IL7 CTSG NFIL3 AHR CD3D NT5E CASP2 NFKB1 AIRE CCL8 CSF2RB CD83 C1QB BCL2L11 LILRB5 SKI SH2D1A PECAM1 CD14 GNLY CD209 CCRL2 FAS DEFB103A PYCARD CX3CR1 ITGAE IL1RAP MASP1 PSMB10 TNFSF8 PDCD2 IL13 ELP1 CLEC4A CARD9 TLR3 CEACAM1 CD96 EGR1 LILRA4 ICOS BLNK PDCD1LG2 MALT1 KIR3DL1 CCR8 CD40 TNFSF11 C8A TIRAP CSF1 LCK CISH GFI1 PTGER4 XCR1 IKBKE IL12B CD27 CD70 CD53 TRAF4 IL18 HLA-DPA1 TIGIT CD46 CCL2 TNF BCL3 MSR1 IFITM1 CCL22 ADA SLAMF6 TAL1 MASP2 PTPN22 BST1 MAPK1 DEFB1 ABCB1 TICAM1 CCL5 ICAM4 KLRF1 CD44 HAMP IL32 CCL7 FCAR CCL20 RTRAF CD82 PRF1 HLA-C CD19 MAF CCR10 CCR1 TNFSF12 IL2RG CCL18 KLRD1 CD79B IRF4 SLAMF1 ITGB1 KIR3DL3 CD160 TLR7 JAK2 IRF8 ARG2 CCL23 TRAF5 CEBPB RORC B2M PDCD1 MX1 ITGB2 CFH LILRB2 C6 NOD2 DEFB4A CD40LG SYK CHUK JAK3 MAP4K1 CEACAM6 TLR8 IL22 IL36R PRKCD IL1A KCNJ2 CTNNB1 VTN HAVCR2 IKZF1 STAT2 NCR1 PLA2G2A ITGA5 LILRA3 KLRG2 ATG7 CCR2 TNFRSF13C CD274 IL21 CASP10 IL17B IL6ST BATF C1S CAMP HLA-B LGALS3 EGR2 TNFSF4 KLRK1 ITLN1 CCR6 HFE CD6 CCR5 B3GAT1 LY96 HLA-DRB1 CEACAM8 ETS1 EOMES IL1B C1R BST2 MYD88 MAPK14 IFI35 CD80 CXCR2 CFI NFATC1 STAT6 ENTPD1 IL1RN BID TGFBR1 PSMB9 IL6 MUC1 CCND3 SOCS3 IL11RA GATA3 MARCO BCL2 SERPING1 TNFRSF14 IRAK2 PPARG CSF3R SIGIRR LTA TAPBP IFNL2 BCL10 SELPLG LILRB1 MCL1 IL1R2 TNFRSF8 SLC2A1 LILRA6 MME EBI3 C3 TNFRSF4 CCR7 CXCL9 CD79A NCF4 BCL6 CCL3 SELE PLAU FCGR2A RELB IRAK4 CD24 CASP8 BTLA SOCS1 S100A9
Column: DataSheet_1.xls-Sheet2_GEX_MS_naive-Gene_expression_profiling_of_naive_T_lymphocytes_from_two_MS_patients_treated_with_vitamin_D_and_IFN-b_normalized_data; DataSheet_1.xls-Sheet3_GEX_MS_memory-Gene_expression_profiling_of_memory_T_lymphocytes_from_two_MS_patients_treated_with_vitamin_D_and_IFN-b_normalized_data
Caption: on GM-CSF and IL-10 expression in different human T cell subpopulations (gating scheme in **Supplementary Figure 1A**)  Click here for additional data file

Genes (8): FOXP3 MYB IL17A UBE2D2 CSF2 IL6 IFNG IL10
Column: Table_1.docx-2-Target_gene
Caption: saline (DPBS), the staining was performed with the directly conjugated anti-cytokine antibodies listed in **Supplementary Table 1**  Click here for additional data file

Paper: PMC7746617
